Source: Rummagene, which extracts columns of genes from supplementary tables. Genes are given as human symbols even where the study used another organism, and not in the table's order.

Genes (25): NUAK1, FOXP1, AGO2, DAZL, RNH1, DDX3X, NFE2L2, HIF1A, NANOS3, HNRNPC, GATA6, TP63, ARID1A, PRPF8, UNK, BMI1, U2AF1, PATL1, MATR3, HNF4A, DDX6, TIGAR, RNPS1, PBRM1, DDX54
Column: media-6.xlsx-Supplemental_Table_S1-Gene

Paper: PMC10888899
